Gene lists read by software from the paper's tables and supplementary files (Rummagene). Names were converted to human gene symbols, whatever the organism studied; row order is not kept.

Genes (70): IL10RB, CD274, CCL4, CCL20, CXCL5, FGF19, TNFRSF14, CXCL1, SLAMF1, S100A12, LIF, CXCL8, IL10, HGF, CCL23, IL10RA, CD6, IL33, MMP1, IL20RA, CCL2, FGF5, GDNF, CD244, IL12B, CXCL10, DNER, CCL28, IL13, STAMBP, TNFSF10, IFNG, IL4, FGF21, IL2, TNF, IL17A, TGFA, LIFR, FGF23, KITLG, CCL3, CXCL11, IL7, IL20, SULT1A1, LTA, SIRT2, IL22RA1, TSLP, IL2RB, IL5, IL18, MMP10, CXCL6, IL15RA, TNFRSF25, TGFB1, IL17C, IL24, VEGFA, CD5, CCL25, CCL19, TNFRSF9, CCL7, CXCL9, CDCP1, IL6, IL18R1
Column: medi-104-e44180-s001.xlsx-Table_S1-MR_estimates_of_ninety-one_inflammatory_cytokines_on_PCa; medi-104-e44180-s001.xlsx-Table_S4-MR_estimates_of_PCa_on_ninety-one_inflammatory_cytokines; medi-104-e44180-s001.xlsx-Table_S5-Heterogeneity_and_horizontal_pleiotropy_tests_of_PCa_on_ninety-one_inflammatory_cytokines

Genes (68): MMP1, DNER, CD5, TNFRSF14, CCL20, CXCL6, IL10RA, TSLP, TGFB1, CCL3, HGF, CXCL11, CCL2, KITLG, CD274, CXCL8, CXCL10, IL10RB, IL10, CCL23, CD244, IL22RA1, MMP10, IL17A, CXCL9, IL13, LIF, S100A12, CXCL5, CCL25, CD6, CCL19, IFNG, IL15RA, SULT1A1, IL18, FGF5, IL6, CCL7, IL7, LIFR, TNFRSF9, CCL28, IL2RB, IL33, IL24, FGF19, CCL4, CDCP1, CXCL1, IL18R1, TGFA, IL2, LTA, GDNF, FGF23, TNF, IL17C, IL4, SIRT2, SLAMF1, VEGFA, IL12B, IL5, TNFSF10, TNFRSF25, FGF21, IL20RA
Column: medi-104-e44180-s001.xlsx-Table_S2-Heterogeneity_and_horizontal_pleiotropy_tests_of_eighty-nine_inflammatory_cytokines_on_PCa

Paper: PMC12419315
